Gene lists read by software from the paper's tables and supplementary files (Rummagene). Names were converted to human gene symbols, whatever the organism studied; row order is not kept.

Genes (25): ABCG2, ACE, ACYP2, ADRB1, BCHE, CACNA1C, CEP72, CES1, COMT, CYP11B2, CYP2B6, CYP2C19, CYP2C9, CYP2D6, DPYD, GLCCI1, GNB3, IFNL3, LIPC, LTC4S, OPRM1, RAC2, SLC22A1, TPMT, UGT1A1
Column: CTS-18-e70193-s001.docx-0-Gene_s

Paper: PMC12011642
